Paper: PMC3926837 (part 1 of 3)
Gene lists read by software from the paper's tables and supplementary files (Rummagene). Names were converted to human gene symbols, whatever the organism studied; row order is not kept.

Column: oncotarget-04-2419-s003.xlsx-LNCaP_0_5uM-SYMBOL
Caption: with cell cycle and DNA replication were observed in LNCaP and VCaP (Table 1, **Supplemental Table S2**)
Genes (1674): AAMDC AASS ABAT ABCA5 ABCB6 ABCC10 ABCG2 ABHD14A ABHD17B ABHD3 ABHD6 ABI1 ABLIM1 ABRAXAS1 ACAA2 ACADS ACKR3 ACO1 ACOXL ACP3 ACSL5 ACSM3 ACSM5 ACTR2 ACTR3C ACVR1C ADA ADAM23 ADAM7 ADAMTS17 ADAMTS3 ADAMTSL3 ADAP2 ADAT2 ADD2 ADGRG1 ADGRV1 ADISSP ADM ADPRH AEN AFF4 AFP AGA AGMAT AGR2 AGR3 AGTPBP1 AGTR1 AHCYL1 AHR AIFM2 AJUBA AK2 AK4 AK5 AK9 AKAP1 AKAP6 AKAP7 AKAP8L AKR1C3 AKT2 AKT3 ALDH1A3 ALDH1B1 ALDOC ALG8 ALPK3 ALS2 AMACR AMIGO2 AMN1 AMPD2 AMPH ANAPC13 ANGEL2 ANGPTL4 ANK1 ANKMY2 ANKRD18A ANKRD22 ANKRD26 ANKRD36B ANKS1B ANKS6 ANOS1 ANP32A ANXA10 ANXA4 AOX1 APBA2 APBB2 APLP2 APOBEC3B APOF APOH APRT ARAF ARHGAP12 ARHGAP18 ARHGAP27 ARHGAP28 ARHGAP45 ARHGDIB ARHGEF39 ARHGEF7 ARID4B ARL4C ARMCX3 ARMCX4 ARRB2 ARSK ASB1 ASB4 ASB9 ASPNAT ASRGL1 ASZ1 ATF1 ATF2 ATL3 ATOH8 ATP10A ATP11A ATP2B4 ATP5MC1 ATP6V1D ATP6V1E2 ATP8B2 ATP8B4 ATP9B ATXN1 AUNIP B4GALT2 BAALC BACH2 BAIAP2 BAIAP2L2 BBLN BBS7 BBS9 BBX BCAP29 BCAR3 BCCIP BCKDHB BCL11A BCL2L10 BCL2L11 BDH1 BEND3 BHLHE22 BHLHE40 BID BIRC3 BLTP1 BMP2K BMPR1B BOLA2 BOP1 BRCA1 BRD10 BRD2 BROX BTBD8 BTG3 BTN3A3 BYSL C11orf65 C11orf96 C12orf57 C1GALT1 C1R C1orf116 C1orf87 C22orf23 C22orf42 C2orf68 C3orf70 C6orf89 C9orf72 C9orf85 CA12 CA13 CA4 CA5B CACYBP CADM1 CADM2 CADM4 CALCB CALCOCO1 CALML4 CAMK1D CAMK2N1 CAMKV CAMTA1 CANT1 CARF CARNS1 CASP6 CBFA2T2 CBS CBX4 CBX5 CBY2 CCDC106 CCDC126 CCDC137 CCDC141 CCDC148 CCDC169 CCDC18 CCDC186 CCDC28B CCDC78 CCDC82 CCDC83 CCDC86 CCDC88A CCL2 CCM2L CCN2 CCND1 CCNG2 CCNYL1 CCSAP CCSER2 CD320 CD44 CD47 CD99L2 CDC14A CDC25A CDC42EP2 CDC45 CDC6 CDCA7 CDH7 CDKAL1 CDKL1 CDKN1C CDKN2B CDT1 CEACAM5 CEBPD CEMIP CENPN CEP15 CEP170 CEP19 CEP68 CEP85L CFAP410 CFAP69 CFAP70 CFLAR CGREF1 CHCHD7 CHD2 CHD9 CHEK1 CHEK2 CHML CHPT1 CHRM1 CHST13 CHST3 CIRBP CISD3 CLDN11 CLDN7 CLDN9 CLIC4 CLMN CLN6 CLPP CLSTN2 CLU CLUL1 CMPK2 CMTM7 CNFN CNTLN COA6 COA7 COG6 COL18A1 COL1A1 COL4A2 COLGALT1 COMT COMTD1 COPA COX7B COX7B2 COXFA4L3 CPAMD8 CPEB4 CPLANE1 CPLX1 CPM CPQ CREB3L4 CREBRF CRYBG2 CRYGS CSRNP2 CSRP2 CTAGE1 CTBP1 CTHRC1 CTIF CTLA4 CTNNB1 CTPS2 CTSV CUL3 CUX2 CXCL1 CXCL10 CXCL11 CXCL5 CXCL8 CYP1B1 CYP27B1 CYP2C9 CYP2R1 CYP39A1 CYP4F11 CYP4F12 CYP4F8 CYP7B1 DAAM1 DAZAP2 DBNDD1 DCAF12L2 DCAF5 DCTN1 DCTPP1 DDAH1 DDB2 DDC DDHD1 DEF6 DEFB126 DEFB132 DENND1A DENND2C DENND4A DES DESI1 DFFB DGAT1 DGAT2 DGKQ DHRS1 DHRS3 DHRSX DHX37 DIP2A DIP2B DIPK1B DIS3L2 DKC1 DLAT DLL3 DMAC2L DMD DMTN DMXL2 DNAAF3 DNAH5 DNAJC28 DNAJC3 DNAJC6 DNALI1 DNASE2 DNASE2B DNER DNM3 DNPH1 DOCK7 DOCK8 DPAGT1 DPH2 DPH6 DPP4 DPY19L4 DRAM2 DRC8 DST DTL DTYMK DUSP10 DUSP18 DUSP6 DYNC2LI1 DYRK1B DYRK2 DZIP3 E2F1 E2F2 E2F3 E2F8 EBF3 EBPL ECE2 ECPAS EDN1 EDRF1 EEIG2 EFHC2 EFR3B EHD1 EIF3B EIF3C EIF4EBP1 ELAPOR2 ELFN2 ELK3 ELK4 ELMO1 ELOA2 ELOVL6 EMC8 EME2 EMP1 EMP2 ENG ENO1 ENO3 ENPP1 ENPP2 ENPP5 ENTR1 ENTREP3 EPHA10 EPN3 EPPK1 ERAP1 ERC1 ERCC6L2 ERGIC1 ERGIC2 ERICH5 ERLIN2 ERO1B ERP27 ESRRA ESS2 ESYT3 ETS2 EVA1B EVA1C EVI5 EXO1 EXOC6B EXOSC3 EXOSC4 EXOSC5 EYA2 F12 F2R F5 FAABTP FABP5 FAF1 FAH FAM107A FAM107B FAM120A FAM120AOS FAM131B FAM133A FAM135A FAM149A FAM171B FAM20A FAM216A FAM3D FAM78A FAN1 FARSA FAS FAT3 FAXDC2 FBN1 FBXL7 FEN1 FERMT1 FFAR2 FGD6 FGF18 FGF9 FGFR1 FGFR1OP2 FGFRL1 FGL1 FGL2 FIG4 FJX1 FKBP11 FKBP5 FKBP8 FLAD1 FMN2 FMNL2 FN1 FNBP1 FOSL2 FOXM1 FOXN4 FOXO3 FOXO6 FPR3 FRAS1 FREM1 FRK FRMD4A FRMD5 FRMD6 FTL FTSJ1 FUCA1 FXYD3 FYB2 FYRD1 FZD7 GABBR2 GABRA5 GADD45B GADD45GIP1 GAL GALC GALM GART GAS2 GATM GCA GCNT2 GDF11 GDF15 GEMIN4 GFPT2 GGA1 GGT1 GGTLC1 GHRHR GIGYF2 GINS1 GINS2 GINS3 GJA1 GJA3 GJB6 GK GK5 GKAP1 GLCCI1 GLCE GLI3 GLIS3 GLRB GLS2 GNA14 GNAI2 GNE GNG4 GNL3L GOLGA6A GOLM2 GOT1L1 GPATCH2L GPATCH4 GPC4 GPER1 GPM6B GPNMB GPR155 GPR37 GPX2 GPX7 GRB14 GREB1 GREM1 GRK5 GSAP GSDME GSTA1 GSTA4 GTF3C6 GUCA2A H1-2 H1-4 H2AC11 H2AC15 H2AC17 H2AC6 H2AC8 H2BC11 H2BC14 H2BC21 H2BC5 H3C10 H4C4 H4C6 H4C8 HABP2 HABP4 HACD1 HACE1 HAL HAUS3 HDGF HEATR5A HECTD4 HEG1 HELLS HERC1 HERC6 HES1 HES4 HES6 HEXIM1 HGD HGF HIVEP3 HLA-DPA1 HLA-DPB1 HLA-DRB1 HMGA1 HNF4G HNRNPD HOMER3 HOPX HORMAD2 HOXA11 HOXA13 HOXA2 HPCAL4 HPGD HPN HS2ST1 HS3ST3B1 HS3ST4 HS3ST5 HS6ST2 HS6ST3 HSBP1L1 HSP90B1 HSPA5 HSPD1 HTR1E HUNK HYAL3 HYCC1 ICA1 ICAM3 ID4 IDNK IER5 IFFO2 IFI16 IFI6 IFNE IFNGR1 IFRD2 IFT80 IFT88 IGFBP1 IGFBP3 IGFBP7 IGSF5 IGSF9 IKBKB IL17RB IL1R1 IL1RAP IL1RAPL1 IL20RA IL7 INPP4A INPP4B INPP5F INTS14 INTS6 IPMK IPO4 IQCN IQGAP2 IRAK1 IRS1 IRS2 ISX ITGA2 ITPA ITPKB ITPR2 ITPR3 ITPRID1 IZUMO4 JADE1 JADE2 JMJD1C JUN KANSL1L KAT2A KATNBL1 KBTBD3 KCNC4 KCND3 KCNMA1 KCNN2 KCNQ4 KCNRG KCTD11 KCTD15 KCTD16 KCTD21 KDM1B KIAA1549 KIDINS220 KIF1C KIF21A KIF3A KIF6 KISS1R KL KLC3 KLF4 KLF7 KLHDC1 KLHDC7A KLHL21 KLHL24 KLHL28 KLHL41 KLHL7 KLHL8 KLK15 KLK3 KLK4 KLRG1 KLRG2 KNL1 KNTC1 KRT14 KRT2 KRT8 KRT80 KRTAP19-1 KSR2 L3MBTL1 LAD1 LAMA1 LAMP2 LANCL3 LARGE2 LARP1 LBH LCA5 LCK LDLRAD3 LGALS3BP LHX9 LILRB4 LIMCH1 LIPG LITAF LIX1 LLPH LMLN LMNA LMNB1 LMO4 LOX LOXL1 LOXL3 LPCAT4 LPL LPXN LRCH3 LRFN4 LRP10 LRP12 LRRC2 LRRC28 LRRC63 LRRIQ1 LRRN1 LSMEM1 LTA4H LTBR LUM LURAP1L LY96 LYAR LYRM9 LYST LZTS1 MAB21L3 MAB21L4 MACROD1 MACROD2 MACROH2A1 MAF MAFB MAFF MAGEE1 MAGEH1 MAGOHB MALL MAMDC2 MAN1A2 MANEAL MAP1LC3B MAP2 MAP2K6 MAP3K6 MAP3K9 MAPKAPK3 MAPRE2 MAPRE3 MAPT MARK1 MARK3 MATK MATR3 MBD2 MCM10 MCM2 MCM3 MCM4 MCM5 MCM6 MCM7 MCPH1 MCRIP2 ME1 ME3 MEGF9 METAP1D METTL1 METTL21A METTL5 MEX3A MGAT4A MGLL MGME1 MGP MGST1 MIA3 MIB2 MID1 MKNK1 MLANA MLF1 MLKL MLLT10 MMAA MME MMP12 MMP16 MNMIP1 MOB1B MON1A MORN3 MOSPD1 MPC2 MPP7 MPZL2 MPZL3 MRGPRF MRGPRX3 MRPL12 MRPL15 MRPL4 MRPS12 MRPS18C MRTO4 MS4A6A MSMB MT1E MT1F MT1G MT1H MT1X MTARC1 MTBP MTFP1 MTHFD1 MTHFD1L MTM1 MTMR3 MUCL1 MXD4 MYADM MYBBP1A MYBL1 MYBL2 MYBPC1 MYC MYEF2 MYH13 MYH15 MYLIP MYO19 MYO1C MYO5A MYO7A MYO9A MYOF N4BP1 NAALAD2 NABP1 NABP2 NAGPA NANOS1 NAP1L3 NATD1 NBEA NBEAL1 NBEAL2 NBPF1 NBR1 NCKAP5 NCOA3 NCOA6 NCS1 NDRG4 NDUFAF2 NDUFAF6 NDUFAF7 NDUFB10 NEGR1 NEK1 NEK6 NETO1 NEXMIF NF1 NFASC NFAT5 NFE2L3 NFIB NFIC NFIL3 NFKBIZ NGLY1 NHSL1 NIFK NIP7 NIPAL3 NIPBL NKX2-2 NLE1 NME1 NME4 NMT2 NOL6 NOLC1 NOP14 NOP16 NOP56 NOX1 NOX5 NPHP3 NPM1 NPM3 NPNT NPR3 NPTX2 NPTXR NPW NQO1 NR0B1 NR1D2 NR2C2AP NR5A2 NRP2 NRXN1 NSG1 NSMAF NT5DC2 NT5E NTM NTRK2 NUDT12 NUDT5 NUDT7 NUP62 NUPR1 NXN NXT1 OAS3 OAT OAZ3 OBSL1 ODAM ODF2L OFD1 OGA OGG1 OR1F1 ORAI2 ORC1 OSBPL6 OVGP1 P2RX5 P3H2 P3H4 PA2G4 PABPC1L2B PADI2 PAG1 PAICS PAK1IP1 PALS1 PANX2 PAPPA2 PAQR3 PARD3B PAX1 PCDH8 PCLAF PCLO PCNX1 PCNX2 PCOLCE2 PCP4L1 PCYOX1 PDCD11 PDE6D PDE8B PDE9A PDGFRL PDIA4 PDK3 PDLIM7 PDS5B PDSS1 PEG10 PELI1 PEMT PER2 PES1 PET117 PEX13 PFAS PFKP PFN4 PGAP1 PGBD2 PGCKA1 PGM3 PGP PHEX PHF19 PHF20L1 PHF3 PHLDA1 PIERCE1 PIGW PIK3AP1 PIK3C2A PIK3CA PIP PIR PITX1 PKIA PKN1 PLA1A PLA2G2A PLA2G7 PLAAT4 PLAG1 PLAGL1 PLAT PLCB4 PLCL1 PLCXD3 PLEKHB1 PLEKHH2 PLGLB2 PLIN2 PLOD3 PLPP2 PLPP3 PLXNA3 PLXNB1 PMM2 PMP22 PNMA8A PNPLA8 PNRC1 PODXL2 POGK POLA2 POLD3 POLE2 POLG2 POLR1B POLR1G POLR1H POLR2B POLR3G POLR3GL PPAN PPARGC1B PPIAL4A PPIC PPIF PPIH PPIP5K1 PPM1L PPP1R14B PPP2R1B PPP2R3A PPP4R4 PPP6R3 PPRC1 PRAMEF12 PRB3 PREX1 PREX2 PRIMA1 PRKACB PRKG1 PRKRA PRLR PRMT2 PRMT3 PROCA1 PROCR PROSER2 PRRG1 PRSS2 PRSS23 PRSS3 PRTFDC1 PSMB10 PSMB8 PTDSS2 PTGER3 PTGER4 PTGES PTP4A1 PTPN12 PTPN13 PTPRG PTPRJ PTPRM PTRH2 PUS1 PVR PWP2 PYCR1 PYDC1 QPCT QRSL1 QSER1 QTRT2 RAB18 RAB26 RAB3C RAB3GAP2 RAB40C RAB4B RAB6A RABEPK RABGAP1L RAD18 RAD51 RAD51AP1 RAD51D RAI14 RALGAPA1 RALGAPA2 RANGRF RAP1GAP RAP1GAP2 RAP2A RASAL2 RASL10B RBAK RBKS RBM11 RBM24 RBM47 RBMS3 RCAN2 RCAN3 RCBTB2 RCL1 RCN1 RDH11 REG4 REPS2 RERG REST RET REX1BD RFC2 RFC3 RFESD RFPL2 RFTN2 RGS11 RGS3 RGS4 RHCE RHOQ RICTOR RIGI RIMS1 RIN2 RITA1 RND3 RNF128 RNF168 RNF213 RNFT1 RNLS ROBO1 ROPN1L ROR1 RORA RPF2 RPL22L1 RPL27A RPP25 RPRM RPS6KA2 RRP12 RRP15 RRP9 RRS1 RSKR RSL1D1 RSPH1 RSRP1 RTKN RUBCN S100A11 S100P SAMD14 SBNO1 SBSPON SCAF11 SCARA3 SCARB1 SCFD2 SCGB1D2 SCN3B SDCCAG8 SEC16B SECTM1 SELL SEMA4A SEMA4F SEMA6A SENP8 SEPTIN9 SERPINE2 SERPINH1 SERPINI1 SERTAD1 SERTAD4 SESN1 SFRP1 SFTPA2 SFXN4 SGCB SGK2 SGTB SH3GL2 SH3RF3 SH3TC1 SHANK2 SHH SHISA3 SHMT2 SHROOM3 SIDT1 SIGMAR1 SIK3 SIPA1L1 SIRT2 SLC10A4 SLC12A5 SLC12A6 SLC12A8 SLC15A1 SLC15A2 SLC16A14 SLC16A6 SLC17A4 SLC18B1 SLC19A1 SLC1A5 SLC24A3 SLC25A18 SLC25A24 SLC25A27 SLC25A42 SLC25A43 SLC26A3 SLC27A3 SLC28A3 SLC29A1 SLC29A2 SLC2A13 SLC30A2 SLC30A4 SLC35C1 SLC35E2B SLC35F1 SLC35F2 SLC35F5 SLC35G1 SLC38A10 SLC39A11 SLC39A4 SLC3A1 SLC43A1 SLC43A3 SLC44A3 SLC45A3 SLC48A1 SLC4A4 SLC4A8 SLC5A6 SLC66A3 SLC6A11 SLC7A1 SLC9B2 SLCO3A1 SLCO4A1 SLFN5 SLIT1 SLPI SMAGP SMARCA1 SMC6 SMOC2 SMPDL3B SMYD2 SNAP25 SNPH SNRPD1 SNRPN SNTB1 SNX33 SOCS1 SORBS1 SORBS2 SOX6 SPARC SPATA22 SPDEF SPECC1 SPEF2 SPG7 SPINK1 SPOCK3 SPRY1 SPRY4 SPTAN1 SRM SRR SSBP2 ST6GAL1 ST6GALNAC1 STAP1 STAT6 STC2 STEAP3 STEAP4 STIMATE STK17A STK3 STK32A STK4 STOM STRADA STRIP2 STS STX17 STX7 SUGCT SUSD4 SUSD5 SVBP SVIP SVOP SYK SYNM SYT11 SYT9 SYTL2 SYTL5 TACC2 TAF4B TAFA5 TAP2 TARP TARS2 TARS3 TAS2R45 TBC1D19 TBC1D2 TBC1D30 TBL1XR1 TCEA3 TCEANC2 TCF3 TDRD3 TEAD4 TENT5C TESC TESPA1 TEX14 TEX2 TFB2M TFDP1 TFDP2 TFEB TFRC TGFB2 TGFBR3 TGFBRAP1 TGIF1 TGIF2 TGM4 THAP8 THBS1 THPO THRB TIAM1 TIFA TIGD7 TIMM10 TIMM8A TIMP2 TIPIN TJP2 TLCD1 TLCD3A TLE4 TLL2 TLR3 TM4SF1 TMA16 TMED4 TMED6 TMEFF1 TMEM106B TMEM121 TMEM170B TMEM182 TMEM212 TMEM255A TMEM38A TMEM47 TMEM50B TMEM53 TMEM62 TMEM68 TMEM87A TMEM97 TMEM98 TMPRSS4 TMTC1 TNC TNFAIP8 TNFRSF10A TNFRSF18 TNFRSF19 TNFSF10 TNKS TNRC6C TNS3 TOMM40L TOP3A TP53 TP53I3 TPD52L1 TPK1 TPPP TPR TRIB2 TRIB3 TRIM13 TRIM14 TRIM16 TRIM2 TRIM23 TRIM24 TRIM36 TRIM42 TRIM52 TRIM66 TRIM7 TRIP13 TRMT1 TRMT10B TRMT11 TRMT6 TRMT61A TRPC1 TRPC3 TRPM2 TRPM7 TRPV6 TSFM TSKS TSPAN1 TSPAN12 TSPAN2 TSPAN8 TSPO TSPYL1 TSR1 TTBK2 TTC14 TTC22 TTC39B TTC8 TTLL1 TTLL11 TTLL7 TUBA1A TUBA3D TUBA4A TUBB2B TUBE1 TUFT1 TWIST1 TWSG1 TXNIP TXNL1 TYRO3 TYRP1 UACA UBASH3B UBE2H UBE3A UBR3 UBTD2 UBXN8 UGT2B15 UGT2B17 UGT2B28 UGT2B4 UHRF1 UNC119 UNC93B1 UNG UNKL URGCP UROD USP11 USP34 USP45 USP46 USP51 USP53 USP9Y UTP25 UTP4 VAMP1 VARS1 VASH1 VAT1 VPS13A VPS13C VPS33A VPS8 VSIG10 VTI1A VWA5B2 WDR17 WDR19 WDR24 WDR26 WDR4 WDR43 WDR47 WDR74 WDR76 WDR81 WDR91 WIF1 WNK3 WNT4 WNT9A WSB1 XPR1 XYLT1 YBEY YDJC YPEL1 YY2 ZBED1 ZBED8 ZBTB2 ZBTB24 ZC2HC1A ZC3H12A ZC3H6 ZC3HAV1L ZCCHC12 ZCCHC24 ZDHHC11 ZDHHC17 ZER1 ZFP14 ZFP36L1 ZFP64 ZFPM1 ZFYVE1 ZFYVE16 ZFYVE28 ZG16B ZHX2 ZKSCAN7 ZMAT1 ZMIZ2 ZMYND8 ZNF10 ZNF117 ZNF132 ZNF224 ZNF239 ZNF25 ZNF334 ZNF345 ZNF350 ZNF362 ZNF367 ZNF404 ZNF441 ZNF449 ZNF471 ZNF483 ZNF485 ZNF493 ZNF512 ZNF518A ZNF532 ZNF541 ZNF543 ZNF563 ZNF571 ZNF577 ZNF593 ZNF615 ZNF618 ZNF671 ZNF689 ZNF7 ZNF763 ZNF780B ZNF782 ZNF789 ZNF792 ZNF804A ZNF84 ZNF846 ZSCAN2 ZSWIM6 ZSWIM8 ZYG11B

Column: oncotarget-04-2419-s003.xlsx-H660_0_5uM-SYMBOL
Caption: with cell cycle and DNA replication were observed in LNCaP and VCaP (Table 1, **Supplemental Table S2**)
Genes (616): ABHD13 ABHD14A ABLIM2 ACOT11 ACSL6 ACSS1 ADAM12 ADAM21 ADAMTSL2 ADAP2 ADARB1 ADCY7 ADCYAP1 ADPRH AEBP1 AEBP2 AFAP1L1 AGO4 AJAP1 AJUBA ALDH1A1 ALK AMIGO2 ANGPTL2 ANK2 ANTXR2 ANXA1 ANXA3 APCS APOBEC3B APOBEC3C APOC1 APOL6 AQP1 ARHGAP25 ARHGAP27 ARHGAP29 ARHGEF26 ARL4C ASB14 ASB2 ATAD3B ATP11C ATP2B3 ATP2C2 ATP5F1E ATP8B4 ATP9A ATRNL1 ATXN3 B3GALT4 B3GAT1 B4GALNT1 BAALC BARX1 BBLN BCAS3 BCL3 BDH2 BEGAIN BEST3 BFSP1 BLNK BOC BTN3A3 C11orf65 C11orf96 C12orf42 C16orf46 C16orf54 C19orf12 C1R C1orf53 CA11 CABP7 CADM2 CADPS CALB1 CALCOCO2 CALML4 CAMK2N1 CAPS CARS1 CASP4 CASZ1 CAV2 CCDC158 CCDC90B CCL28 CCN4 CCNB2 CCNYL1 CCR9 CD300LF CD44 CDC14B CEACAM7 CFAP54 CFAP74 CFLAR CHN1 CHRNA9 CIB4 CIMAP1B CIZ1 CLCF1 CLCN4 CLCNKB CLEC4A CLEC7A CLN5 CLTRN CNNM4 COCH COL1A2 COL8A2 CPEB2 CR2 CRABP1 CRACR2A CTC1 CTDSPL CTPS2 CTSS CXCL1 CXCL17 CXCL8 CYFIP2 CYP2U1 CYP46A1 CYP4B1 CYP4X1 DCHS1 DCPS DCTD DCTN4 DCXR DDC DDX60 DGKQ DHRS2 DLGAP1 DLX5 DMTN DNAJC12 DNAJC4 DNALI1 DNM3 DSC2 DTX3 DUSP16 DUSP18 DUSP19 DYNC2LI1 DYSF E2F2 EARS2 EDNRA EDRF1 EFCAB5 EFHC2 EFHD2 EFNB2 EGR3 EHF EIF1 ELFN2 ELK3 ELL2 EPB41 EPB41L3 EPPK1 ERAP1 ERG ERICH3 ESR1 ESRRG EVI2A EVI5 F12 FAM181A FAM227B FAM81B FAS FBLN1 FBXO24 FBXW10B FERMT1 FGF11 FGFR1OP2 FGL2 FHL2 FIGN FILIP1 FJX1 FKBP8 FLT1 FN1 FOLH1 FREM2 FRMD4B FRY GALC GALE GALK1 GALNT8 GARIN3 GAS2 GBP2 GBP3 GCNT2 GDPD5 GFRA1 GHR GJA3 GK GLRA3 GLS GNG2 GOLGA7B GPATCH2 GPNMB GPR161 GPR68 GPX2 GPX8 GRB14 GREB1 GREM1 GRIN2C GRP GSAP GTF3C3 GTF3C6 GUCY1B1 H1-2 H2AC11 H2AC6 H2AC8 H2AJ H2BC11 H2BC21 H2BC5 H3C10 H4C2 H4C8 HABP4 HAPLN1 HBEGF HDAC8 HDGFL3 HELB HERC2 HEXD HEXIM1 HGD HLA-DPA1 HLA-DQB1 HNRNPA1L2 HOMER3 HORMAD1 HOXD10 HSBP1L1 HSD17B14 HSPA6 HSPD1 IBA57 ICA1 ID2 IDNK IFNA10 IFNAR2 IFNGR1 IGF2BP2 IGFBP5 INHBE INPP4B INSM1 INTS6L INTS7 IQCH ISG20 ISYNA1 ITGB1 ITGB4 ITGB8 ITPKB JADE2 JAZF1 JUN KBTBD6 KBTBD8 KCNN1 KCTD15 KCTD21 KIAA0319L KIAA0513 KLHL29 KLHL5 KLHL6 KLK12 KREMEN1 KRIT1 KRT7 KRTAP4-1 L3MBTL3 L3MBTL4 LAMA2 LAMA4 LDLRAD3 LHX9 LIF LILRB4 LIN28A LIN9 LMO1 LMO7 LPGAT1 LRFN4 LRRC34 LRRTM4 LTBP2 LZTS1 MACROD2 MACROH2A1 MACROH2A2 MAL MAMDC2 MAOA MAPK13 MAST1 MBD2 MCF2 MCTP1 MEGF11 MEIG1 MFNG MGA MGAT4C MKNK1 MORN4 MPV17L2 MPZL3 MR1 MRE11 MTMR11 MTMR2 MYD88 MYO10 MYO18B MYO3B MYT1 NAALAD2 NABP1 NAGPA NALCN NCKAP5 NEFH NEK1 NELL1 NEUROD1 NEUROG3 NFATC4 NFIX NFKB2 NHLH2 NIPAL2 NKX3-1 NLGN4X NMB NMT2 NOL4L NPAS3 NPFFR2 NPR3 NR2F2 NSMAF NSUN4 NTM NUMA1 NYNRIN OAZ3 OCEL1 OGG1 OLFML3 OLIG1 OR3A3 PADI1 PAG1 PAK5 PAPSS2 PARP14 PARVB PCDHB16 PCDHB5 PCDHB6 PCSK5 PDE4D PEX13 PHACTR3 PHEX PHF11 PHF19 PHLDB2 PIGB PIPOX PKHD1L1 PKN3 PKNOX2 PLAC8 PLAG1 PLEKHA2 PLEKHO1 PLGLB2 PLXDC1 PLXNB1 POLR3B POLR3G POLR3K PON2 POU2AF1 PPFIA4 PPHLN1 PPM1J PPP1R14A PPP1R14C PRAC1 PRKG2 PRKRA PROS1 PROX1 PRR18 PRRG2 PSAPL1 PSEN1 PSG3 PSMB10 PTHLH PTPN14 PTX3 RAB27B RABEPK RAD18 RASSF5 RBM15 RBPMS RCHY1 REEP6 REG4 RFESD RFXANK RIPPLY3 RNASE4 RNF183 RNF186 RNF7 ROS1 RPL7 RTN4RL2 RUNX2 S100A2 S1PR2 S1PR5 SACK1A SAMD9 SBSPON SCARA3 SCEL SCG5 SCGB1D2 SCN4B SCN9A SCUBE2 SEMA6D SERTAD1 SESN3 SFTPB SHC3 SIRPA SIT1 SLC10A4 SLC12A2 SLC13A3 SLC14A1 SLC25A45 SLC35B4 SLC35F5 SLC36A1 SLC37A1 SLC43A3 SLC44A3 SLC6A20 SLCO1A2 SLITRK5 SLITRK6 SMCHD1 SMIM14 SMIM29 SMIM3 SMOC1 SNTB1 SOAT1 SOCS6 SORBS3 SPART SPATA17 SPON2 SPRY4 SRGAP2 SSTR1 ST18 ST7 STAP2 STAT6 STEAP2 STING1 STK17A SULF1 SYCE3 SYTL5 TAC1 TAOK3 TBC1D1 TBX1 TCIM TDRD3 TENT4B TENT5B TENT5C TEX15 TGM4 TIGD6 TIMM17A TIMP2 TLE6 TLR3 TM4SF1 TM6SF1 TMCO4 TMEFF2 TMEM100 TMEM158 TMEM204 TMEM207 TMEM270 TMEM38A TMEM45A TMEM87A TMEM98 TMPRSS13 TMPRSS4 TMX3 TNFAIP2 TNFRSF11B TNFRSF18 TNFSF10 TNFSF11 TNFSF13 TOB2 TPM1 TRDN TREM1 TRIB1 TRIM2 TRIM7 TRPM6 TSHR TSPAN1 TTC12 TTC9 TTLL9 TXLNB TXNDC15 TYMP UBE2D4 UBR5 UROS USP9Y VANGL2 VASN VAV3 VCAN VDR VIL1 WDR19 WDR25 WDR37 WDR72 WDR91 WFDC3 WIPI1 WNK1 WNT10A WWC1 ZBED1 ZBTB11 ZBTB38 ZBTB43 ZCCHC24 ZFHX4 ZHX2 ZIM2 ZKSCAN2 ZMYND8 ZNF233 ZNF3 ZNF358 ZNF391 ZNF483 ZNF532 ZNF573 ZNF599 ZNF618 ZNF630 ZNF837 ZP1

Column: oncotarget-04-2419-s003.xlsx-H660_10uM-SYMBOL
Caption: with cell cycle and DNA replication were observed in LNCaP and VCaP (Table 1, **Supplemental Table S2**)
Genes (2035): AADAT AAMDC ABAT ABCA7 ABCC10 ABCC6 ABHD11 ABHD13 ABHD14A ABHD15 ABHD4 ABLIM2 ABTB2 ACAA1 ACACA ACAN ACAP2 ACBD5 ACER3 ACKR3 ACO1 ACOT4 ACSL6 ACSS1 ACTR3 ACTR3C ADA ADAM12 ADAM15 ADAM21 ADAM22 ADAMTSL2 ADAMTSL4 ADARB1 ADAT2 ADCK1 ADCK5 ADCY2 ADCY7 ADCYAP1 ADD2 ADGRG1 ADGRG6 ADGRV1 ADHFE1 ADK ADNP ADORA2B ADPRH AEBP1 AEBP2 AFAP1L1 AFAP1L2 AFG1L AGBL5 AGFG2 AGO4 AHR AIFM2 AJAP1 AJUBA AK4 AKT2 AKT3 ALDH1A1 ALG10 ALG10B ALK ALKBH4 AMIGO2 AMOTL2 AMPD2 AMPD3 ANGPTL2 ANGPTL4 ANK1 ANK2 ANK3 ANKH ANKRD37 ANKRD6 ANP32A ANP32B ANP32E ANTKMT ANTXR2 ANXA1 ANXA3 AP1S3 AP3M1 AP4S1 APBA2 APBB1 APBB2 APH1B APOBEC3C APOC1 APOD APOL6 APOLD1 APRT ARAP2 AREG ARHGAP18 ARHGAP22 ARHGAP25 ARHGAP26 ARHGAP33 ARHGAP9 ARHGEF10L ARHGEF26 ARHGEF37 ARHGEF39 ARHGEF40 ARHGEF7 ARID1A ARID1B ARID2 ARID3A ARK2C ARL10 ARMCX2 ARMH4 ARNT2 ARRDC1 ARSB AS3MT ASAH1 ASB14 ASB2 ASMTL ASXL1 ASXL3 ATAD3A ATE1 ATF1 ATF3 ATG2B ATG9B ATL1 ATL3 ATOH8 ATP2A3 ATP2B1 ATP2B3 ATP4A ATP5F1E ATP5PB ATP6V0E2 ATP6V1C2 ATP8A1 ATP8A2 ATP8B3 ATP8B4 ATP9A ATPSCKMT ATXN7L1 AVEN AVPR1A AZI2 B3GALNT1 B3GALNT2 B3GALT4 B3GNT5 B3GNT7 B4GALNT1 B4GALT2 BAALC BACE2 BARX1 BBLN BBS7 BBX BCAS3 BCL2 BCL2L1 BCL3 BCL7C BDH2 BEGAIN BEND5 BEND7 BEST3 BEX5 BFSP1 BHLHE22 BHLHE41 BICD1 BICDL1 BICRAL BID BLNK BLTP3A BMP2K BMPR1B BOC BOK BOP1 BPGM BPNT2 BRMS1L BRS3 BRWD3 BTN3A1 BTN3A2 BTN3A3 BTNL9 C10orf90 C11orf52 C11orf65 C11orf96 C12orf42 C14orf132 C16orf54 C16orf89 C18orf54 C19orf12 C19orf18 C19orf44 C1QTNF7 C1R C1RL C1orf53 C1orf56 C22orf23 C2orf15 C2orf72 C3orf18 C3orf38 C3orf52 C4orf36 C6orf52 C9orf72 CA11 CABP4 CABP7 CACHD1 CADM2 CADM4 CADPS CALB1 CALB2 CALHM2 CALHM5 CALML3 CAMK2B CAMK2N1 CAND2 CAPN1 CAPN12 CAPN2 CAPN5 CAPS CARD8 CARS1 CASD1 CASP4 CAV1 CAV2 CBFA2T3 CBLN3 CBS CC2D1B CCDC144A CCDC191 CCDC197 CCDC50 CCDC85B CCDC88C CCL28 CCN4 CCNB2 CCNG2 CCNYL1 CCR9 CCS CCSER2 CD274 CD276 CD2AP CD300LF CD44 CDC14B CDC20B CDC42BPA CDH10 CDK19 CDK2AP1 CDK5RAP2 CDK6 CDKAL1 CEACAM5 CEACAM7 CEBPD CELF3 CELF5 CENPN CENPV CEP41 CFAP20DC CFAP54 CFAP69 CFAP74 CFAP91 CFHR3 CFHR4 CFL2 CFLAR CGAS CHCHD5 CHCHD7 CHD3 CHIC1 CHN1 CHN2 CHORDC1 CHRNA5 CHRNA9 CHST15 CHST2 CHST3 CILP2 CIMAP1B CIRBP CIT CIZ1 CKAP4 CLCF1 CLCN4 CLCNKB CLDN1 CLDN11 CLDND1 CLEC11A CLN8 CLPP CLUL1 CLYBL CMPK2 CMTM1 CMTM3 CNGB3 CNKSR1 CNNM1 CNNM4 CNOT6L CNRIP1 CNTLN CNTNAP1 COA6 COCH COL1A2 COL4A2 COL8A2 COQ3 COXFA4L3 CPLX2 CPNE2 CPNE4 CPPED1 CR1 CR2 CRABP1 CRABP2 CRACD CRACDL CRADD CRHBP CROCC CRYBG2 CTC1 CTHRC1 CTPS2 CTSO CTSS CTSV CTSZ CTU2 CUEDC1 CUL7 CUX1 CX3CL1 CXADR CXCL16 CXCL17 CXCL3 CXCL8 CXorf38 CYB5R5 CYFIP2 CYP1B1 CYP20A1 CYP27C1 CYP2B6 CYP2J2 CYP2U1 CYP46A1 CYP4B1 CYP4X1 CYRIA CYRIB CYTH3 D2HGDH DACT3 DAPP1 DBNDD1 DCAF13 DCAF15 DCAF4 DCAF5 DCAF8 DCAKD DCHS1 DCPS DCTD DCXR DDC DDI2 DDIT4L DDX25 DDX6 DDX60 DECR1 DEDD DENND11 DENND1B DENND2C DEPDC1 DGAT1 DGKE DGKH DGKQ DHCR7 DHRS2 DHRS7 DHRSX DIAPH2 DIDO1 DIP2A DIPK1B DIRAS2 DIS3L2 DIXDC1 DKK3 DLGAP1 DLL1 DLX4 DLX5 DLX6 DMKN DMTN DNAAF9 DNAH11 DNAH14 DNAH5 DNAI2 DNAI3 DNAJB1 DNAJB4 DNAJC12 DNAJC22 DNAJC4 DNAJC6 DNAJC7 DNALI1 DNASE1L3 DNM3 DNMT3A DNPH1 DOCK5 DOCK6 DOP1B DPF3 DPP9 DRD5 DSC2 DSCAM DTX3 DTX3L DUS4L DUSP10 DUSP16 DUSP18 DUSP19 DYNC1I1 DYRK1A DYRK1B E2F2 E2F8 EARS2 ECHDC2 ECPAS EDARADD EDNRA EDRF1 EEF1AKMT3 EEF1D EEPD1 EFCAB5 EFCAB6 EFHB EFHD2 EFNB2 EGLN3 EGR2 EHD1 EHF EIF1 EIF2B3 EIF4E3 EIF4G3 EIF5A2 ELAVL3 ELFN1 ELFN2 ELK3 ELL2 ELOVL2 ELOVL3 ELOVL4 ELOVL5 ELOVL6 ELP1 EME2 EMILIN3 ENAH ENTPD1 ENTPD2 ENTR1 EPB41L3 EPB41L4B EPC1 EPHA4 EPHB3 EPHB4 EPPK1 EQTN ERAP1 ERCC8 ERICH5 ERP27 ESR1 ESRRG ETV1 ETV5 ETV7 EVI2A EVI5 EZR F12 FAAH FAAP20 FAF1 FAIM FAM107B FAM120A FAM149A FAM169A FAM174B FAM181A FAM199X FAM204A FAM227B FAM234A FAM241A FAM3B FAM81B FANCA FANCB FANCD2 FANCE FANK1 FAR2 FARP2 FAS FAT3 FAXC FAXDC2 FBLL1 FBLN1 FBN3 FBP1 FBXO3 FBXO31 FBXO32 FBXO33 FBXO4 FBXW10B FBXW4 FBXW8 FDXR FER FERMT1 FGD6 FGF11 FGF13 FGF18 FGFR1 FGFR1OP2 FGFR3 FGFR4 FHL2 FIGN FILIP1 FIZ1 FJX1 FKBP8 FLCN FLOT2 FLRT1 FLRT3 FMN2 FOCAD FOXA2 FOXB1 FOXC1 FOXE1 FOXM1 FOXN4 FOXP2 FREM2 FRMD3 FRMD4B FRMD5 FRMD6 FRY FRZB FSD1L FSTL5 FUNDC1 FYRD1 FZD2 FZD7 FZD8 GAD1 GALC GALNS GALNT10 GALT GAP43 GAS2 GATA5 GATAD2A GBP1 GBP3 GCAT GCDH GCNT2 GDF11 GDPD3 GDPD5 GEMIN8 GFI1 GFOD1 GFPT2 GFRA1 GFRA2 GGNBP2 GGT1 GGT7 GHR GIT2 GK GLCE GLDN GLIPR2 GLIS3 GLRX GLS GLYATL2 GMEB1 GNA13 GNAL GNAS GNB1L GNG2 GNG4 GOLGA7B GOPC GOSR1 GPC6 GPCPD1 GPM6B GPNMB GPR153 GPR155 GPR161 GPR19 GPR27 GPR37 GPR39 GPR68 GPRASP2 GPRC5B GPRC5C GPRIN2 GPX8 GRB14 GREB1 GREM1 GRIA1 GRIK2 GRIN2C GRIN2D GRIN3A GRK3 GRP GSAP GSS GSTO1 GTF2H1 GTF2I GTF2IRD1 GTF2IRD2 GTF3C3 GTF3C6 GTSF1 GZF1 H1-2 H2AC11 H2AC13 H2AC14 H2AC17 H2AC25 H2AC6 H2AC8 H2AJ H2BC11 H2BC21 H2BC5 H2BC9 H3C10 H3C6 H4C2 H4C4 H4C5 H4C8 HABP4 HAPLN1 HAUS3 HBEGF HDAC8 HDGF HDGFL3 HEATR1 HECTD2 HECW2 HELB HELZ2 HEMGN HEMK2 HEPACAM2 HERC3 HERC5 HERC6 HEXD HEXIM1 HGD HHATL HHIPL2 HIP1 HIPK2 HIPK3 HK1 HLA-DQB2 HLA-E HMOX2 HMX2 HNF4G HNRNPA1L2 HNRNPC HNRNPD HOMER3 HORMAD1 HOXA3 HOXA4 HOXA5 HOXB3 HOXB5 HOXB6 HOXB7 HOXB8 HOXC4 HOXD10 HOXD13 HPCAL4 HRK HS3ST5 HS6ST2 HSBP1L1 HSD11B2 HSD17B11 HSD17B14 HSPA12A HSPA6 HSPD1 HTATIP2 HUNK HYCC1 HYKK IBA57 IBTK ICA1L ICE2 ID2 IDH3A IDNK IDS IFI35 IFIT3 IFNG IFNGR1 IFNGR2 IFT81 IGF2BP2 IGF2BP3 IGFBP3 IGFBP4 IGFBP5 IGSF5 IGSF9 IKBKB IKZF2 IL1RAP INAFM1 INAVA ING5 INHBE INO80D INPP4A INPP4B INPP5F INPPL1 INSM1 INTS15 INTS4 INTS6L INTS7 INTU IPO11 IPO5 IPO8 IQCH IQCK IQCN IQUB IRAK1 IRF7 IRS1 IRS2 ISG20 ISM1 ITFG2 ITGA2 ITGB1 ITGB6 ITGB8 ITIH4 ITPKB ITPR1 ITPR2 IZUMO4 JADE1 JADE2 JAG1 JAK1 JAZF1 JPH1 JPH3 JRK JUN KALRN KATNB1 KBTBD4 KBTBD8 KCMF1 KCND3 KCNH8 KCNK1 KCNK10 KCNK17 KCNK9 KCNN1 KCNN3 KCNQ4 KCNQ5 KCNT2 KCTD15 KCTD21 KDF1 KDM1B KDM6B KHDC1 KIAA0319L KIAA0513 KIAA1549 KIAA1549L KIF14 KIRREL1 KL KLF7 KLHDC7B KLHDC8B KLHL14 KLHL23 KLHL29 KLHL3 KLHL42 KLHL5 KLK12 KLK4 KREMEN1 KRIT1 KRR1 KRT7 KRTAP4-1 KRTAP4-7 KRTAP8-1 L3MBTL2 L3MBTL3 LACTB LAMA2 LAMA4 LAMP2 LARP1B LATS2 LCK LEMD1 LEPR LEPROT LGALS3 LGALSL LGMN LGR4 LHX2 LHX3 LHX9 LIF LIMA1 LIN7C LIN9 LINGO1 LIPG LITAF LLGL2 LMBRD1 LMO1 LMO3 LMO7 LOC102724197 LOX LPAR3 LPGAT1 LPP LRATD1 LRFN4 LRFN5 LRMDA LRP1 LRP2 LRP6 LRPAP1 LRRC27 LRRC34 LRRC39 LRRC41 LRRC59 LRRC66 LRRC73 LRRC8E LRRTM2 LRRTM4 LRWD1 LSM11 LSM3 LSS LTA4H LTBP2 LYPD1 LYRM9 LYSMD1 LYSMD2 LYST LZTFL1 MACIR MACROD1 MACROD2 MACROH2A2 MAF MAGEH1 MAGIX MAGOHB MAK MAL MALL MAMDC2 MAML2 MAML3 MAN1C1 MANBA MANEAL MANSC1 MAOA MAP2K3 MAP3K14 MAP3K20 MAP3K3 MAP4K5 MAP7D2 MAP9 MAPK11 MAPK13 MAPK3 MAPKAP1 MARCKS MARK1 MARS2 MAU2 MBD2 MBNL3 MCF2 MCPH1 MCTP1 MCU MDFIC ME1 MEAK7 MECOM MED12 MED24 MED4 MEGF11 MEIG1 MEIS1 MEIS2 METRN METTL18 METTL21A METTL25 METTL4 MFNG MFSD11 MGAT4C MGST2 MIA2 MICA MICALL1 MID1 MISO1 MITF MKNK1 MKS1 MKX MLLT11 MMAA MMACHC MN1 MOCOS MOCS2 MORN3 MORN4 MPDZ MPV17L2 MPZL3 MR1 MRAS MRPL23 MRPL39 MSANTD3 MSH3 MSI2 MT1M MTA3 MTBP MTCL1 MTFMT MTHFD1L MTHFR MTM1 MTMR11 MTMR2 MUC1 MUC13 MUC15 MVB12B MXD1 MYB MYBPC1 MYCBP2 MYD88 MYEF2 MYL6B MYLK MYO10 MYO18B MYO1C MYO3B MYOZ1 MYT1 N4BP2L1 N4BP2L2 NAAA NABP1 NADSYN1 NAGPA NAGS NANOS1 NAP1L5 NAV2 NBN NBPF1 NBPF8 NCKAP5 NCOA2 NCOA6 NCSTN NDST1 NDUFAF4 NDUFC1 NDUFS1 NDUFV3 NEDD4L NEDD9 NEFH NEIL1 NEK3 NELFCD NELL1 NEU1 NEUROD1 NEUROG1 NEUROG3 NEXN NF1 NF2 NFATC1 NFATC4 NFIA NFIB NFIC NFIX NFKBIZ NGB NHLH2 NHLRC2 NICN1 NKAIN2 NKX3-1 NLGN4X NME4 NME6 NMI NMRK1 NMT2 NOD1 NOL3 NOS1AP NOTUM NPAS3 NPC1 NPEPL1 NPFFR2 NPHP1 NPIPB3 NPPB NPR3 NPRL2 NPTX1 NPTX2 NPTXR NR0B1 NR2F2 NR6A1 NREP NRN1 NRP1 NRP2 NSD1 NSMAF NSMCE1 NTAN1 NTS NUAK1 NUDT12 NUDT7 NUMA1 NUP205 NUPR1 NXPH2 NYNRIN OAS3 OAZ3 OBSL1 OCEL1 OGA OGFR OGFRL1 OGG1 OLFML3 OR3A3 OSTF1 OTP OTUB2 OTUD7A OTULIN OXTR P2RY14 P3H1 P3H3 P4HA3 PABIR2 PABPC4L PADI2 PAG1 PAK1 PAK5 PALM2AKAP2 PANK2 PAPSS2 PARD6G PARP12 PARP14 PARP8 PARP9 PARVB PBDC1 PBX2 PC PCDH9 PCDHB10 PCDHB14 PCDHB16 PCDHB2 PCDHB5 PCDHB6 PCDHB8 PCGF2 PCLO PCNX2 PCOLCE PCP2 PCP4 PCSK1 PCSK5 PCYOX1L PDE1C PDE4D PDE4DIP PDE6B PDE7A PDE8B PDK4 PDLIM7 PDS5B PDSS2 PDXK PDZRN3 PEAR1 PEG3 PELO PEX13 PF4V1 PFDN4 PGAP4 PGD PHACTR3 PHEX PHF10 PHF11 PHF19 PHF2 PHF23 PHIP PHKA1 PHLDA1 PHLDB2 PHYHD1 PIANP PIAS2 PIGB PIGC PIGK PIK3C3 PILRA PIPOX PITPNM3 PITRM1 PITX1 PKHD1 PKHD1L1 PKIG PKN3 PLA2G12A PLAAT4 PLAC8 PLAG1 PLAGL1 PLCB4 PLCH1 PLCL2 PLD1 PLEK2 PLEKHA2 PLEKHG4B PLEKHO1 PLIN2 PLK2 PLPP3 PLXNB1 PNPLA5 POLG POLR1B POLR2L POLR3B POLR3H PON2 POU2AF1 POU2F1 POU6F1 POU6F2 PPARA PPARGC1A PPAT PPFIA4 PPM1J PPM1K PPM1L PPOX PPP1R14A PPP1R14B PPP1R14C PPP1R14D PPP1R26 PPP1R3C PPP1R9A PPP4R1 PPP4R4 PQBP1 PRDM11 PRDM13 PRDM5 PRIMA1 PRKACB PRKCA PRKG2 PRKRA PRLR PRMT2 PRMT8 PROM1 PROM2 PROX1 PRR12 PRR18 PRRG2 PRRT1 PRRT3 PRSS12 PRTFDC1 PSEN2 PSMB10 PSMB8 PSME4 PTBP2 PTGER3 PTGER4 PTGFRN PTHLH PTK2 PTPA PTPMT1 PTPN13 PTPN14 PTPN9 PTPRM PTPRR PTX3 PUS7 PXDC1 PYGL PYGO1 PYM1 QKI QNG1 QPRT QTGAL QTRT1 RAB25 RAB27A RAB27B RAB37 RAB3C RAB3IP RABEPK RABIF RAD18 RAD51AP1 RAD51D RAI14 RALGAPA2 RANBP10 RAP2B RAP2C RASGEF1A RASSF10 RASSF5 RBBP4 RBM18 RBM43 RBM47 RBM8A RBMX RBP1 RBP7 RCBTB1 RCBTB2 RCC1L RCHY1 RCL1 RCN1 RCOR2 RDH10 RECQL5 REEP6 REG4 RETSAT REXO2 RFESD RFLNA RFNG RFPL2 RFX1 RFX2 RFXANK RGL1 RGS12 RGS2 RHBDF2 RHOBTB1 RHOQ RIBC2 RILPL1 RIPOR2 RIPPLY2 RIPPLY3 RIT1 RLIG1 RNASE4 RNASEH2B RNASEH2C RND2 RNF141 RNF145 RNF170 RNF180 RNF182 RNF183 RNF186 RNF213 RNF214 RNF217 RNF41 RNF7 RNFT1 ROGDI ROPN1L RORC RPH3AL RPL18 RPL35A RPL37A RPL7 RPP40 RPS15A RPS6KA5 RPS6KA6 RRAS2 RREB1 RSL1D1 RTEL1 RTL10 RTN4RL2 RTP1 RUNX1 RUNX3 RWDD3 S100A16 S100A2 S100A6 S100Z S1PR2 SACK1B SACS SALL2 SAMD15 SAMD9 SAMHD1 SAXO5 SBNO2 SBSPON SCAMP1 SCARA3 SCEL SCG5 SCGB1D2 SCMH1 SCN4B SCN9A SCNN1B SCO2 SCRN1 SCUBE2 SDC2 SDCBP2 SECTM1 SEL1L3 SELENBP1 SEMA3A SEMA4C SEMA4F SEMA6D SENP1 SENP3 SENP6 SEPHS1 SEPTIN6 SEPTIN8 SERPINE2 SERPINH1 SERPINI1 SERTAD1 SERTAD4 SESN3 SETBP1 SETD3 SETD5 SETD9 SETDB1 SETDB2 SEZ6 SFMBT1 SFTPB SGK2 SH2B1 SH2D3A SHANK2 SHFL SHISA4 SHISAL1 SHLD1 SHOX2 SIAH1 SIDT2 SIK3 SIN3B SIRAL1 SIRPA SIT1 SLC10A4 SLC12A2 SLC12A8 SLC13A3 SLC14A1 SLC16A14 SLC19A1 SLC1A1 SLC1A7 SLC22A17 SLC23A2 SLC25A30 SLC25A43 SLC25A53 SLC26A2 SLC26A6 SLC2A13 SLC31A1 SLC34A2 SLC35A5 SLC35F5 SLC36A1 SLC37A1 SLC39A8 SLC40A1 SLC43A3 SLC44A3 SLC45A3 SLC4A7 SLC60A1 SLC60A2 SLC66A3 SLC6A20 SLC7A14 SLC8A1 SLCO1A2 SLCO5A1 SLITRK1 SLITRK3 SLITRK5 SLITRK6 SMAD5 SMAD9 SMARCA1 SMARCAL1 SMARCC2 SMARCE1 SMCHD1 SMIM14 SMIM29 SMIM3 SMOX SMPD3 SMPDL3A SMYD5 SNCA SNCAIP SNRPN SNTB1 SNX9 SOAT1 SOCS1 SOCS3 SOCS6 SOHLH2 SORBS2 SORBS3 SORCS2 SOS2 SOX2 SOX6 SP100 SP110 SP140L SPACA9 SPAG6 SPAG9 SPART SPATA17 SPATA2L SPATA6L SPATA7 SPC24 SPG7 SPOUT1 SPRED2 SPRY4 SPSB2 SPTAN1 SRD5A3 SREK1IP1 SRGAP2 SRGAP2C SRSF12 SRXN1 SSRP1 ST18 ST3GAL6 ST6GAL2 ST6GALNAC5 ST8SIA2 STAG2 STAP2 STARD10 STARD5 STAT6 STAU2 STC2 STEAP4 STIMATE STING1 STK17A STON1 STRADA STRIP2 STS STUB1 STUM STXBP4 STXBP6 STYK1 SUCLG2 SUFU SULF1 SULT1A1 SUSD1 SUZ12 SYCE3 SYCP3 SYK SYNGR1 SYPL2 SYT17 SYT6 SYTL2 SYTL3 SYTL5 TAC1 TAF1D TAF4B TAFA5 TAOK3 TAPBP TAPBPL TAS2R45 TASOR TATDN3 TAX1BP3 TBC1D1 TBC1D22A TBC1D30 TBC1D31 TBC1D4 TBCE TBL1X TBX1 TBX6 TCAIM TCEA3 TCEAL1 TCEAL2 TCF12 TCF3 TCF7L2 TCIM TCP11L2 TDRD3 TDRP TENT4B TENT5B TENT5C TESMIN TET1 TFR2 TGFB1I1 TGFBRAP1 TGIF1 TGIF2 TGM4 THTPA TIAM1 TICAM1 TIGD6 TIGD7 TIGIT TIMP2 TINCR TIPARP TIRAP TJP2 TLCD3A TLE2 TLE5 TLE6 TLK1 TLK2 TLL2 TLN1 TLR3 TM4SF1 TM6SF1 TM7SF2 TM9SF1 TMCO4 TMEFF2 TMEM100 TMEM101 TMEM121 TMEM126A TMEM144 TMEM151B TMEM154 TMEM158 TMEM200C TMEM237 TMEM254 TMEM268 TMEM270 TMEM38A TMEM38B TMEM44 TMEM45A TMEM50B TMEM52 TMEM53 TMEM61 TMEM67 TMEM74 TMEM74B TMEM87A TMEM91 TMEM94 TMEM98 TMOD2 TMPRSS13 TMPRSS4 TMPRSS6 TMT1A TMTC2 TMTC4 TMUB1 TMX3 TNC TNFAIP2 TNFRSF11B TNFRSF14 TNFRSF18 TNFRSF19 TNFRSF1A TNFRSF21 TNFRSF25 TNFSF10 TNFSF11 TNFSF13 TNFSF13B TNIK TNRC6C TNS1 TNS2 TOM1L1 TOMM40L TOX TP53I11 TP73 TPCN2 TPM1 TPM4 TPPP TPST2 TRAF1 TRAF3 TRAF3IP2 TRAF5 TRAFD1 TRANK1 TRAPPC13 TRD TRDN TREM1 TRERF1 TRIB3 TRIM14 TRIM37 TRIM46 TRIM55 TRIM62 TRIM7 TRIM8 TRIOBP TRIP11 TRMO TRMT10B TRNAU1AP TRNP1 TRPC1 TRPM1 TRPM6 TSGA10 TSHR TSKS TSKU TSLIG3C TSPAN1 TSPAN6 TSPO TST TTC12 TTC27 TTC28 TTC39A TTC39B TTC39C TTC9 TTLL1 TTLL9 TUBAL3 TUFT1 TXLNB TXNDC15 TXNDC16 TXNRD3 U2SURP UACA UBA7 UBE2D4 UBE2E1 UBE2G1 UBE2H UBE2J1 UBE2L6 UBR5 UBXN11 UCN UFC1 UNC80 UNK UROD USH1C USP21 USP30 USP45 USP46 USP5 USP9Y UTP6 VAMP1 VANGL1 VANGL2 VAPA VASH1 VASN VCAN VCL VDR VEGFB VIL1 VPS26B VPS35L VPS37A VPS52 VPS54 VSIG10 VSTM2A VWA8 WDFY1 WDFY3 WDR19 WDR25 WDR33 WDR45 WDR47 WDR87 WDR91 WFDC3 WHRN WIPF1 WIPI1 WNK1 WNT3 WNT5A WRN WSB2 WTAP WWTR1 XRCC4 YIPF4 YPEL4 YWHAH ZBED1 ZBED11 ZBED3 ZBTB1 ZBTB11 ZBTB14 ZBTB24 ZBTB26 ZBTB38 ZBTB4 ZBTB43 ZBTB45 ZBTB47 ZBTB7B ZC3H8 ZCCHC10 ZCCHC12 ZCCHC2 ZCCHC24 ZDHHC11 ZDHHC2 ZFP2 ZFP36L1 ZFP64 ZFP69B ZFPL1 ZFTRAF1 ZFX ZFYVE28 ZHX2 ZIM2 ZKSCAN2 ZMYM3 ZMYM6 ZMYND10 ZMYND11 ZMYND19 ZMYND8 ZNF114 ZNF148 ZNF234 ZNF260 ZNF300 ZNF32 ZNF358 ZNF362 ZNF382 ZNF391 ZNF396 ZNF41 ZNF416 ZNF432 ZNF436 ZNF444 ZNF462 ZNF483 ZNF484 ZNF507 ZNF532 ZNF540 ZNF554 ZNF557 ZNF573 ZNF579 ZNF580 ZNF599 ZNF605 ZNF618 ZNF630 ZNF641 ZNF667 ZNF668 ZNF675 ZNF688 ZNF689 ZNF697 ZNF701 ZNF704 ZNF710 ZNF750 ZNF785 ZNF792 ZNF80 ZNF804A ZNF827 ZNF836 ZNF853 ZSCAN20 ZSCAN30
